Paper: PMC8660763
Source: Rummagene, which extracts columns of genes from supplementary tables. Genes are given as human symbols even where the study used another organism, and not in the table's order.

Column: DataSheet_1.docx-0-No
Caption: members, 10 family-C members, and four family-F members ( Tables 1 – 4 and **Table S1**)  Click here for additional data file
Genes (10): C3, F3, F2, C12orf57, C9, C6, C5, C7, C4A, C2
